Paper: PMC3241209
Source: Rummagene, which extracts columns of genes from supplementary tables. Genes are given as human symbols even where the study used another organism, and not in the table's order.

Column: v1.xml-Table_2-Gene_symbol
Genes (22): USP15, PTPRS, VWA5A, CLEC4C, SAP30L, CENPK, PGS1, CHST11, SGO2, IGF1R, RASSF5, LILRA2, ADAM23, FKBP5, P2RY14, CBS, EPHB1, MBP, NIBAN1, SUPT20H, RMND5A, ZNF746
